Gene lists read by software from the paper's tables and supplementary files (Rummagene). Names were converted to human gene symbols, whatever the organism studied; row order is not kept.

Genes (7): ADAMTS1, CCN4, DLL4, FGF2, HGFAC, OSM, WNT4
Column: ijms-23-01748.nxml--Niche_Factors
Caption: factors and other ligands to regulate the balance between MuSC quiescence and activation [63,76,77,78,107,108,135,136,137,138,139] (**Table 1**)  Known niche factors regulating MuSC quiescence and activationOSMWNT4HGFACOLVFibronectinFGF2COLVIDLL4NCAD/MCADADAMTS1WISP1

Paper: PMC8836154
